Paper: PMC11686186
Gene lists read by software from the paper's tables and supplementary files (Rummagene). Names were converted to human gene symbols, whatever the organism studied; row order is not kept.

Column: 41598_2024_83356_MOESM2_ESM.docx-7-Element; 41598_2024_83356_MOESM2_ESM.docx-9-Element
Genes (24): ACSL1, ATP6V0C, CASP3, CDK10, CRAMP1, DLG1, DPM2, EEIG1, ENG, GMNC, IL1RAP, ITPR2, LAMP3, PRIMPOL, RASSF8, SH2D3C, SLIT3, SSPN, ST6GALNAC6, TMEM204, TMEM207, TOR2A, TRHDE, URM1

Column: 41598_2024_83356_MOESM2_ESM.docx-8-Element
Genes (24): ACSL1, ATP6V0C, CASP3, CDK9, CRAMP1, DLG1, DPM2, EEIG1, ENG, GMNC, IL1RAP, ITPR2, LAMP3, PRIMPOL, RASSF8, SH2D3C, SLIT3, SSPN, ST6GALNAC6, TMEM204, TMEM207, TOR2A, TRHDE, URM1

Column: 41598_2024_83356_MOESM2_ESM.docx-16-Chr_17; 41598_2024_83356_MOESM2_ESM.docx-28-Chr_17; 41598_2024_83356_MOESM2_ESM.docx-34-Chr_17
Genes (8): CDK10, DPM2, EEIG1, ENG, SH2D3C, ST6GALNAC6, TOR2A, URM1

Column: 41598_2024_83356_MOESM2_ESM.docx-22-Chr_17
Genes (7): CDK10, DPM2, EEIG1, ENG, SH2D3C, TOR2A, URM1

Column: 41598_2024_83356_MOESM2_ESM.docx-25-Chr_9; 41598_2024_83356_MOESM2_ESM.docx-31-Chr_9; 41598_2024_83356_MOESM2_ESM.docx-54-Chr_9
Genes (5): DLG1, GMNC, IL1RAP, LAMP3, TMEM207

Column: 41598_2024_83356_MOESM2_ESM.docx-40-Chr_17
Genes (7): DPM2, EEIG1, ENG, SH2D3C, ST6GALNAC6, TOR2A, URM1

Column: 41598_2024_83356_MOESM2_ESM.docx-46-Chr_17
Genes (7): CDK10, DPM2, EEIG1, SH2D3C, ST6GALNAC6, TOR2A, URM1

Column: 41598_2024_83356_MOESM2_ESM.docx-57-Chr_17
Genes (7): CDK10, DPM2, EEIG1, ENG, SH2D3C, ST6GALNAC6, TOR2A
